Paper: PMC11164178
Gene lists read by software from the paper's tables and supplementary files (Rummagene). Names were converted to human gene symbols, whatever the organism studied; row order is not kept.

Column: RA-014-D4RA03003F-s001.pdf-0-Atom_3; RA-014-D4RA03003F-s001.pdf-2-C_1
Genes (10): C12orf57 C2 C3 C4A C5 C6 C7 C9 PLAC8 SUPT20H

Column: RA-014-D4RA03003F-s001.pdf-2-C
Genes (6): C12orf57 C4A C5 C6 C9 PLAC8

Column: RA-014-D4RA03003F-s001.pdf-2-A_1
Genes (7): C12orf57 C5 C6 C7 C9 PLAC8 SUPT20H

Column: RA-014-D4RA03003F-s001.pdf-2-D_1
Genes (8): C12orf57 C2 C3 C4A C6 C7 C9 PSMD1
